Paper: PMC11404074
Gene lists read by software from the paper's tables and supplementary files (Rummagene). Names were converted to human gene symbols, whatever the organism studied; row order is not kept.

Column: main.nxml--Target
Genes (6): MAPT, MPC2, PGM2L1, VDAC1, MPC1, GAPDH

Column: mmc2.xlsx-Top_50_predicted_S175_kinases-Gene_name
Genes (49): MAP3K15, NEK2, PRKCE, NUAK1, PINK1, MYO3A, NEK6, RIPK2, EIF2AK2, ERN1, ULK2, MAP3K9, MAP3K7, IRAK4, STK33, MAP4K4, MAP3K3, MAP3K20, PKN1, MAP3K19, TRPM7, PRKCI, TNIK, TSSK2, STK24, KCNE1, NEK7, ERN2, TAOK2, DSTYK, NEK3, MAP4K3, EEF2K, MAP3K21, IRAK1, MAP3K6, EIF2AK1, SRPK3, PRKCQ, STK26, HASPIN, NUAK2, ULK1, MAP3K11, PKN2, PHKG2, STK25, MYO3B, CAMKK1
